Paper: PMC6127149
Source: Rummagene, which extracts columns of genes from supplementary tables. Genes are given as human symbols even where the study used another organism, and not in the table's order.

Column: 41598_2018_31582_MOESM1_ESM.docx-1-Supplementary_Table_B_Information_of_the_genes_of_the_lipolytic_lipogenic_and_glucose_metabolism_gene_network_1
Caption: **A**  Supplementary Tables
Genes (12): SCD, SLC2A4, LIPE, PGK1, FASN, ACACA, PNPLA2, DGAT1, ELOVL6, DGAT2, AGPAT2, LPL
